Source: Rummagene, which extracts columns of genes from supplementary tables. Genes are given as human symbols even where the study used another organism, and not in the table's order.

Genes (147): IL21R P3H1 OLFML2B CDH11 MEIS3 PCDH18 NR4A3 CMBL SPON2 PPFIA2 RAC2 STMN2 TSPYL2 F13A1 SCARF2 ERBB3 BOC NPR3 CPXM1 CIITA SSTR1 DDR2 MLLT11 ROR2 KCND2 MERTK PLPP4 COL16A1 MS4A4A MFAP2 MSR1 ANGPTL2 SCG2 ANXA13 FAP COL6A1 CXCL9 ISM1 GLRX5 GMDS STRADB ADAMTS12 TAFA2 ITGA10 IRAG1 DNAJB5 PRRX1 PDZRN3 TNFSF8 SGIP1 HIF3A ATP8B2 MMP19 COL24A1 LZTS1 HLA-DMB UGT2A3 LOXL3 COL1A2 COL5A2 NCKAP5L GREM1 NLRP3 CCDC102B KCNE4 LRRC17 POSTN CHPF TENM4 COL6A2 SCD5 COL5A1 TCF21 RAB3IL1 GLI3 P3H3 TNFRSF10C ISLR GFPT2 ADAMTS2 LAMP5 COL1A1 MRC2 COL6A3 GLT8D2 CTSK CTHRC1 NTM CTLA4 SULT1B1 ADAM12 CD163 DMTN HLA-DOA CD248 DACT1 GJB1 VSIG1 MAP1A SULF1 EPHA1 HBA2 LAMA2 FOXA2 CCN4 MAP3K21 NFATC4 KCNMA1 PDPN FKBP10 ITGA11 PDE1A COL11A1 OSBP2 SH3PXD2B DZIP1 PDGFRB PAPPA TFF3 LEF1 CDHR2 LRCH2 GREB1 ALDH1L2 AKR1C2 PRR16 TMEM200A AKR1C3 NECTIN1 SULT1C4 HNF4A SPARC MMP2 NPTX1 SLAMF8 CLMP EDNRA VCAN ANXA10 NOX4 BMP8A HBA1 COL3A1 MMP14 TBX2 UAP1L1 PLXDC2
Column: fimmu-16-1524798.nxml-Table_1-Symbol

Genes (853): P3H1 PHLPP1 CLDN1 HBA2 SLC25A19 MLLT11 FAM194C COLEC12 APCS NDRG2 RND1 C9 MBNL3 RCBTB2 SP140 CCN4 SOX7 MKNK2 CHI3L1 CA12 MICAL1 APOM CD2 H2AJ FCGR2C CRP EDNRA SCARF2 BEAN1 KCNB1 CDH11 ACADS GLCE FOXA2 MAOB STEAP3 STARD10 CYP2W1 PLBD1 ETS2 ZEB2 UGT2A3 TSPAN12 MS4A4A CTNS HAS2 SGIP1 ADSS1 OLFML2B ADAMTS12 SLC2A6 UAP1L1 ADAMTS2 C1orf21 TSPYL2 RELN MMP14 POSTN SAA2-SAA4 SULT1C2 DNAJB5 ANKRD46 ARL14 PDZK1 SLCO4C1 PPIF ANKS4B HMGB3 TM4SF5 TPD52L1 DRP2 CD84 MAOA TBX2 CD72 QDPR COL11A1 NBEA POU2F2 PATE3 SCD5 HYAL1 PTPN22 RFK PLXNC1 LYG1 ACSM3 PANK1 FOXA1 LBP NLRC4 BRSK1 H2BC12L ANXA10 LILRB4 XBP1 SH3PXD2B LILRB1 PLXDC1 ALDH5A1 LRCH2 CAPNS2 PROX1 DCDC1 CHPF CTHRC1 CLU COL24A1 TCF21 GSTZ1 APBA2 GATM TMEM198 FGF1 PI15 CFI ZNF438 IL2RA ZEB1 RPS28 ZNF587 CCDC89 DISC1 IRAG1 ARSL RIPOR3 ABCG8 CERCAM H4C5 DNAJC12 SUGP2 KSR2 KCNK6 TNN DSP EBPL NDUFB11 ZNF414 EFHD1 ORM2 SEC14L2 NFATC4 SIGLEC9 OSCAR ANKRD18B COL16A1 SLC30A10 BNC2 PSMC4 GAB3 LGALSL PRDX3 ZC3H12D ACOX1 CHN1 FCGR2A GMNN NTM CP AVPR1A RPS17 SERPING1 HINT2 CES2 ADH1A PROB1 GJB1 NGFR MEIS3 PAPPA C8B PLA2G2A MYCL SLC27A2 NDUFB9 ZNF417 TPT1 NPY4R2 IFI27 TRPM2 FAM171B APOD DDR2 AGMAT SSTR1 TRPC1 CITED4 RNF43 GABRP CALHM6 TBX1 COL5A3 GLDN P4HA3 MYO1G ANO4 SLC6A14 PEX11A WBP11 PDE1A MAFB IGDCC4 PCYOX1 GRAPL ALDH8A1 LILRB3 NUAK2 ERLIN1 KCNQ3 MPV17L POLQ FADS1 TLR8 RPS7 RHOH ATP5MJ LOXL3 HLA-DOA SLC37A4 ATP5F1D DACT1 HS3ST2 CHCHD10 LRRC17 PDE4B MISP3 SPON2 SANBR PLPP4 LILRA6 ST6GAL1 P3H3 PCDHGA8 CELSR2 IL12RB1 FRY SLC22A7 RPL9 PEMT RPLP1 KCNE4 FAM8A1 CTLA4 TDRD9 AGXT2 RNF5 PCBD1 TFPI PGM5 PAIP2B SCTR RFTN2 STS HTRA4 MFSD2A CDHR2 LACTB2 ITIH3 SULT1B1 CAT COQ3 NHS NECTIN1 ITIH2 AMPH PQBP1 PCK1 SLC16A1 LRG1 FERMT3 F13A1 CR1 SEC14L4 FBN1 ADGRE2 UBA7 GJC1 APLNR TMEM200A HOXB2 EMILIN2 FMNL2 MFAP2 TFR2 AVIL SLC22A15 DZANK1 PLPBP UCHL1 FAM78B EEF1D GJA1 CCDC78 SIGLEC1 SHOX2 MAP1A TSHZ3 FADS2 CLEC3B SUOX CTSK ASS1 BOC COLEC10 LIFR MPST NLRC5 FGA CES1 SLC26A2 RPP25L SERPINA6 IL12RB2 TEX14 FDX1 DHCR24 HES2 CHST9 BMP8A AMZ1 NPR3 TFAP2E RAC2 ITIH5 RNF166 ALDH9A1 ADAMTS16 EFS PDLIM1 SLC26A6 RAB6D RRM1 CREB3L3 GLI2 PDPN MOGAT2 GFPT2 DMTN FCGR1A PTPN7 NCKAP1L DOK3 LDHB EID3 SOD1 TIPE1 CD247 MT1G GPR146 CD248 ENTPD5 BTG3 SUMO4 B4GALNT1 ALDH2 MAP4K1 POLN PNPO SIGMAR1 CFAP157 CD80 MRC2 CALHM5 UGT3A1 LAPTM5 MTHFD1 ANXA13 SLAMF8 TFF3 MTARC2 STMN2 ABHD14B PLXNA3 MS4A14 HAMP CCDC102B KCNMA1 CRHBP LY96 PARVG HLA-DMB PYGO1 AR DYRK1B ABAT TFEC PARP15 CACNA2D1 HABP2 TRPA1 KHDC4 ACSS2 ATP5F1B CROT ASRGL1 TRPV2 DZIP1 NPTX1 NCKAP5L GLUD2 PPFIA2 NABP1 SLC31A2 HBA1 CEP295 COL1A1 KCNJ5 TRPS1 LAMA2 CDC25B DOCK11 SLA RENBP MMRN2 MMP2 HADH PCED1B GATA4 MTARC1 RUSC1 CEL IL21R LEF1 DGKI RIMBP2 PRRX1 ANXA8 ID1 KCNAB2 RAB3IL1 MGST1 COL5A1 IFITM3 EGR1 PDK4 CGNL1 DOCK3 CHKB DEFB1 MMP19 ITIH1 PPARGC1A CHST4 TMEM169 ATP5MF KCNC3 F10 PGRMC1 ACAT1 FOXP2 VSIG1 GP6 PRR16 HHIPL2 DNAH2 SCARA3 A1CF GLT8D2 SNRPF FHAD1 PRAM1 ATP5MK NEO1 SLC27A5 CCDC81 FCGR3A GPR141 EFNA1 C3 LCP2 HPR TMBIM6 PDGFRB SACS STRADB SLC28A3 CD274 KIF7 REEP6 TFPI2 RPL36AL PALM3 HUNK COL3A1 LAIR1 CDCA7 TRIM46 HIF3A CFAP210 ALDH1B1 MSR1 PIK3R6 ACAA2 RDH16 ZNF780B SMAD9 LECT2 FAM167A ISLR MPC2 CSF2RA INSYN2B NCF4 LOC112268317 ABHD14A-ACY1 DLD PEBP1 SLC51A KDM8 AKR1C2 SLC25A6 IFITM1 SLC11A1 SERPINA3 PCSK6 MRPL4 SPINK1 HBB SLC35G2 TP53I11 CARMIL2 ECHS1 PLLP KLHL6 TBC1D3F IFITM2 TTN KIAA2012 SMDT1 ORM1 USP51 ETFRF1 DOK2 HOPX SAMSN1 RPS26 ABCA13 DDC RNASE4 PAPPA2 COX6A1 MAP4K2 FGB AJUBA MAP3K21 PRXL2A GNPNAT1 DOCK2 SEPHS2 LGR5 CFHR4 RAB3D AKT2 C4A BTK CIITA NCAM1 IL22RA1 MRPL11 TIMM13 SERPINA1 ISM1 CCNE1 SULT1C4 PPP1R3B SLC25A5 ZNF613 CLDN2 SOCS2 FYB1 MMP17 ZNF219 NRAP CCDC144A MUC2 HAVCR2 CMBL GREB1 SLC39A14 H1-4 CXCL9 PROS1 MSRB1 C4B CFHR3 SLC26A9 COL5A2 COL6A2 RELT DNAJC22 BMP2 TMEM163 KCND2 DNLZ HMGCS2 LRRC18 LOC102724334 MRPS18A C5 SERPINA5 EPB41L4B HLA-DQA2 SLFN12L PRDX2 DNAH17 CA5A MROH7 CSMD2 HADHB ADGRG6 SLC4A5 CYP2E1 CD33 TMEM97 ITGB2 SCG2 XRCC2 GLRX5 BIRC3 FH PLD3 CLMP EPHA1 RPS3 TAFA2 GNAO1 KIF5A DHRS4 FGD2 APOO ITGA11 CD163 NDUFS7 SHC3 ABCB1 ME3 ACOT13 EDA2R THEMIS2 PCK2 UNC5C ADH1C SULF1 OSBP2 PHB1 GPR65 ANK1 CBR1 DHODH C20orf96 TNNC2 CD58 AQP7 SLC2A3 SEMA3G GABRR2 NR4A3 TENM4 EBP SWSAP1 STOM TRIM21 SAMD4B PBLD COX7B ATP5PO PDZRN3 GMDS CCDC200 RPS27A ADAP2 TNFSF8 AQP3 FKBP8 SALL1 CD36 NLRP3 AMACR PTPRD CGREF1 ROR2 AKR1C3 PGAM2 ALDH1L2 NOX4 AKR1C1 SLC38A6 CYRIA MAP3K10 OIT3 FGG SDHAF4 TRIM45 FABP1 GSKIP RASSF4 VSIG4 STAC ITGAX PLIN4 C1orf115 ITGAE KNDC1 SPTSSB AKR7A3 CD300A COL6A1 MT1E DHRS9 TMEM176A ANGPTL2 RASGRP4 PCDHGA5 TM7SF2 CTXND1 DOCK10 ADAMTSL3 AMIGO3 LAMP5 C17orf113 FGL1 PTP4A1 GALNT18 STOML2 LZTS1 GPD1 SLC25A47 SPAG17 ABTB3 ABCB4 CXCR2 TMPRSS6 GBGT1 CACNB4 ACY1 MS4A7 GOT1 KHK ALDH4A1 SMIM14 GLDC FCN3 FBP1 SLAMF1 IDO1 ADAM12 LOXL4 GREM1 ABCA8 SDHD UXT CLEC7A PARD6G SYNPO HSD11B2 PIK3R5 SYN1 IL10RA FOXL1 DDIT3 KCNH3 FZD3 CD5L C4BPA TNFRSF10C GRIK1 GLUD1 TST ATP8B2 B4GAT1 FBXW10B IFFO1 ERBB3 CPXM2 SLC34A2 COL6A3 TASL ZNF365 ELOVL2 MARCHF3 CDA GBP5 ATP5PF SLC25A45 HNF4A CCDC136 ALDOC FAP GPR173 SH3RF3 PXMP2 AMDHD2 RPLP0 SLC1A2 CYSLTR2 HAPLN3 SPARC IL33 COL1A2 FKBP10 CPNE7 UGT2B15 ZNF300 CCER2 ITGA10 PLK3 SIRPB2 ANOS1 CLCN5 ZNF208 GGH DENND2C MERTK VCAN INHBE COX7A2 PSME1 BCAT1 PLEKHG2 ADAMDEC1 ANXA8L1 AADAC RASD1 PKP1 PCDH18 GLI3 IRF8 OTUD3 CD300LF EIF2S3B OLFM4 PAK4 SLC7A2 ARL4D PTRHD1 ZFP92 PIWIL4 MT1M MT2A SGK2 DHRS4L2 CPXM1 MMP11 HLA-DQB2 PCDHGA11 IGFBP1 ABCC5 CNGA1 PLXDC2 CA8 TMT1B PDCD1LG2 C8A
Column: Table1.xlsx-Sheet1-Differential_expression_of_GSE179351_gene_before_and_after_radiotherapy

Genes (1602): CYGB TBC1D3E LRRC25 CAPN9 DERL3 RDH13 GADD45A PCDHB15 ADAMTS12 MUC1 VILL RSPO3 RASL11B COMP NRP2 MNDA VNN2 CENPK CCSER1 STIL CYP2S1 ITGA1 QPRT CBX1 BTN2A2 HBA2 MAL2 TAGAP SYBU HAND2 CA2 PRR16 CKS2 HLA-DMA RBFOX1 CRYAB SLC11A1 SYTL2 TOMM34 CCDC85B NAP1L1 APOM FGR SDCBP2 TUFT1 AKR1C2 PLEKHG3 GAREM2 S100A8 C1QB DACT1 SORL1 APBB2 DHRS11 FA2H ENAH ZNF25 S100B TSC22D3 UGT1A4 TFF3 PRDM16 SIAH2 RERG PABPC3 GNLY WDR72 DNAJC12 NPR3 CD200 CAV1 TMEM86B MOGAT1 ITPRIP SLC25A39 PIK3R1 MCC SIGLEC5 COX6B2 UGT1A10 CNKSR1 GAS7 OVOL2 SCD5 LAMB2 MDM2 DTX4 CTSK CKMT1A MAP3K7CL COXFA4L3 ST6GALNAC5 RASSF8 CCPG1 RNF11 ARHGEF25 SEMA5A HLA-DRB5 LRRC32 NPTX2 DIXDC1 FUT2 SRFBP1 RNF128 C4A COL8A2 RNASEH1 CGN MRC2 SPHK1 PTGFRN C3 TSPAN9 CD99L2 CYP4F11 OSBP2 LTBP2 GRAMD2B RAB36 HTRA3 CYP2B6 FOXA2 SH3YL1 ANGPT2 LOXL2 PLOD1 ABCA10 ZNF417 H4C7 ZNF469 SLC47A1 TMPRSS3 RAB25 THEM6 RBBP8NL KDF1 TPPP3 BMP2 JUP MERTK SLC45A3 EVA1A SPINT2 EPB41L2 PALLD FXYD3 CLDN2 ADGRE3 SH3PXD2B CCDC88C TFF1 TMEM184A IFITM3 C7 FILIP1L ADGRA2 SPART MBOAT7 FCGR3B IGFBP3 ZNF423 DOK3 KCND2 STC1 EVA1B OR52K1 ZBTB16 KCNE4 SH3RF2 ARL6IP1 VWF RAC2 LGALS4 ADGRE1 GADD45B C6orf132 SLC25A32 P2RX5 CYP2C19 NSUN3 PHOSPHO1 DNAH10 GRB7 PDPN ZBTB20 C1orf216 SOX6 S100A9 BORCS5 TNFRSF19 EPB41 ID3 ANXA6 CCL19 EGR1 SORBS1 CRYBB3 GPX3 FREM1 KCNIP2 SEMA4G KPNA7 TRPC4 NQO1 VAMP5 SLC45A1 GABRG3 AXL RASD1 PREX2 PRSS2 MYL4 NGRN FN1 ZNF418 MUC3A CHSY1 C1R SSPN FBLN5 CAPN13 SLC5A1 PGD MARVELD1 UGT1A5 LSM11 ACTA2 TRIM25 MPDZ IL7 ANTXR1 CEACAM5 FRMD6 TAGLN SLIT2 COL21A1 PRR15 AMOTL1 SLCO2B1 ARL2 HGF UGT2B17 HMMR OCLN MYH11 BTNL8 SGIP1 S100A12 TAMALIN CXADR PKP3 CR1 LILRA6 PIK3C2B VSTM4 NOTCH3 NLRP12 F2RL2 GPRC5B STYK1 GYPC CLDN15 G0S2 COL10A1 PDE3A LYN PALM2AKAP2 TSSK4 CLOCK ZFP90 KCNJ3 ERBB3 TMC7 MFGE8 MYLK CEACAM6 TMEM200B PTCHD4 PELI3 CKMT1B MAN1A1 FMO2 CAVIN3 CPE GJB4 ABCA9 EIF2AK4 CSRP1 CDYL2 FKBP5 CXCL8 NR4A1 BRICD5 CH25H GASK1A CTRL CNN1 SACK1B PCDHGB4 BEX1 SCG2 NTM CMBL NACAD ASPN MUCL3 FXYD1 KLHL29 CD27 CXCL12 PEBP1 TMEM71 CA5B ZMYND8 CDCA3 ANO8 BGN ZNF708 SPOCK1 MOXD1 SCN1B SELENOM KCNJ8 TMEM63B PALM ZDHHC15 SLC16A5 PTGER3 TMEM63A SIK1 LSR HOOK2 SLC1A4 DTL MMP23B TROAP FOXF1 RPS27L AKAP12 TAFA2 TRPM4 ARHGEF38 FCHSD2 RCN3 NECTIN1 AGR3 BIN2 SERPINA3 NFASC ATP8B2 MUC13 COL16A1 ANO9 ACVRL1 FILIP1 MUC6 ARRDC1 DAB2 CLDN23 COL6A3 ITGA8 TBC1D3G SMOC2 PCDH18 CDH2 SLAMF8 NCF4 TRIM58 SLC25A37 STK38 RASGRP4 OSR1 ERO1B CARNS1 METTL24 DLC1 TJP3 TMEM98 FGF2 SCARF2 ST6GALNAC1 LAD1 GUCY1B1 TSPAN8 STOM OMP HNF4G NXN CYP2E1 TMEM79 FMNL3 PRELP CEACAM3 WNT2 GREB1 SELL GJB2 CCDC80 RPS6KL1 SMARCB1 LGI4 MAP4 DKK1 MEOX2 LY75-CD302 CTNND1 NRGN CNTNAP1 CLEC11A TMEM64 PDK4 CCN1 TNFSF14 LYL1 SH2D4A TPM2 RBP4 C1S IL18RAP FAM20C SIRT7 PRG4 CDC50A SUSD2 RBMS3 SULT1C2 NEXN CTSF KCNK1 TRABD2B SAP25 SETBP1 ZNF354C DLL1 HAS3 ATP10A RFTN1 DACT3 CHST4 PLTP ISM1 ARRDC5 HS2ST1 DEPP1 PTPRD PRSS12 TUBB1 ATG16L2 ITGA11 MKRN1 IRAG2 SLC12A4 ACTG2 DHX34 FGD3 SLPI ZNF845 AKR1B10 CENPF MYO1F COL4A2 CTSE HOXD8 AASS HNF4A CNOT6 POLB ARSB HEMGN GPAT3 TACC1 MS4A8 PDGFRB IRAG1 HSF2 EMC1 FBXL13 ASPA HLA-DRB1 SRPX COL15A1 GPRC5A PDE1A STON1-GTF2A1L FPR2 CDHR2 GPC3 RHPN2 IGSF9 HS3ST3A1 AEBP1 CPPED1 LHFPL6 TRIM16 PAQR8 RGS1 TXNDC5 BCHE KIRREL1 UBE3C CYP1B1 ANXA10 RUSC2 PID1 MARCHF8 COL12A1 XXYLT1 PRKG1 KCNMA1 LILRA2 CHRNA3 SCTR COLEC11 CXCL9 NCF1 MMP19 EPHB6 HSPB8 GNAO1 CTAGE9 STARD13 MPZL3 NAV3 HS3ST3B1 COL1A2 ALDH1B1 SEC22C BCL2A1 DTX1 LILRB2 LIPH GPR155 MLLT11 NXPH3 CEP112 MAP3K13 MRC1 JCAD ISCU IL17RE HLA-DQB1 IGF1 PDGFD TMTC3 SNAI2 OASL KCNMB1 SERPINE1 CCRL2 F2RL1 SNED1 CEACAM4 CILP MPZL2 TAL1 EFEMP1 FMO3 AKT3 CDO1 ROBO1 CTAGE8 TIMP1 PAM KANK2 EPB41L3 PLA2G5 HSPA12A MID2 IGF2 MRGPRF SGCD MSR1 UGT1A9 ITGA10 PLEKHN1 DAPK2 TNFSF10 MAP1A ANPEP PER1 TNFAIP3 PTGIR GMDS APOBEC3A KIAA1586 AGR2 FBXO7 ANGPTL1 HIF1A CREB3L2 BCAS1 TNFSF15 STX3 PDZRN3 TGFBR3 DENND2A PTH1R SFRP1 B3GNT7 CASZ1 MED25 IL1A TWIST2 FCGR3A CNTN1 NOX4 STAB1 VCAM1 SDC3 ADAM8 FLNC PDS5B HIF3A ZMAT3 PRF1 MXRA8 CLDN11 LRRC15 CHST3 CCNF CLMP TTYH2 FADS1 ADAMTSL2 COL5A2 PTPRH COL6A2 ROBO4 LRCH2 STOML2 PATJ LPAR1 SH3PXD2A LEPR PHLDA3 ARHGAP18 NR4A3 GDPD3 P2RY2 MGAT4B ADAMTS1 KCTD12 UGT2A3 EMP1 MBOAT1 TMEM154 ABL2 TREM1 PLBD2 PTGFR GSDMB MFAP5 PTAFR LOX IGFBP5 PODNL1 SPON2 TMCC2 OSBPL7 TMEM45B VRK1 FAM117A SNRPD1 ANO7 MAP3K21 UGT1A7 HLA-DOA ELMO1 ITGBL1 UGT8 MYL9 CRISPLD2 LPAR5 ECM2 TRAIP LTBP3 HSPB6 PLPP4 ACOX2 STEAP2 HOXB8 TMPRSS4 HK2 BMPR1B GEM NR2F1 SELENOP NFAM1 NDN SECTM1 CCDC170 TPM1 BORA COL6A1 ZBTB4 MST1R CMTM3 BMP8B CCDC198 INSYN1 HHLA2 UGT1A8 B3GNT8 ATP10B TREML2 NID1 TMEM200A LTBP1 RGS4 GDPD2 FAM111B JAML C1QTNF1 BATF3 C4B ACE2 H2AC25 SLC14A1 FZD1 ZBTB10 DUSP1 TMPRSS2 P2RY13 BEX3 ARL4C C2 RARRES1 OR5B17 GCG SOX4 APBB1 OSR2 EFHD1 FUT4 NKD2 MRO PRKRA SLC6A8 IGFBP6 ADGRG3 HECTD2 TUBB6 HBG2 B4GALNT3 UGT1A3 DPT MEFV EDN1 FKBP1A CSF2RB SPTB MSRB3 PLAC8 SRD5A3 CTIF KLF4 HCAR2 LMCD1 SPRY1 ABCA8 MMP14 GLI3 GXYLT2 CALD1 CTAGE15 ZNF275 IL1R2 FXYD6 SOD3 VCAN UGT1A6 COL1A1 ARL13B NADK PI4K2A ARHGEF35 SOCS3 GPR146 ADAM12 COX7A1 GPR35 CCL13 EPHA3 FAP CAB39L KIF26B FKBP7 APOBR BOC LYST CCND2 GLT8D2 ESR1 LRP3 SYT11 SLC61A1 TRIM36 CYP2C18 BCL2L1 FCN1 LPAR2 H3C1 ROR2 MTMR11 GRID1 RHOBTB3 DLG4 MARVELD3 FHL1 OLFML2A CTHRC1 NNMT NRP1 ARHGAP9 CHRDL2 MSC GLI1 STMN3 TSPYL2 GREM1 HSPA6 AQP9 SCRN1 PRDM6 CFHR1 EPN3 SUGCT MZB1 CGNL1 ANGPTL2 PDE4DIP EML1 TRNP1 THBS4 PPP3CB GPR161 FDXR PRDM1 GPR39 LCP1 LILRB3 ATP7B PGF DPYSL3 PRKN CHPF HSD17B2 ZNF532 ADA2 JSRP1 TPST1 SIRPB1 SCARA3 CPQ PTGDS TMC4 HBA1 KLF9 DNAJC9 ADH1B ST6GAL1 TIPE3 LRRC17 PGM5 ZNF419 TIMP3 SMARCD3 PRAF2 TAGLN2 PLXNA4 CD248 KLF5 PIP4K2A ITK AKAP19 PDLIM4 DDR2 LBR PRPH ZNF331 JCHAIN DYSF CSDC2 EPS8L1 TSHZ2 MAPRE3 CNTN4 C1QTNF5 NCF2 ZNF296 IGFBP4 LIMS2 ADAMTS2 CRB3 GHR SIRT5 SLC46A3 GALNT3 LYNX1 MITF PRPH2 EDNRA LRRC66 MOSPD1 RAB23 PLEK COL4A1 DDIT4 CNKSR2 ADAMTS4 GPR183 PTPRS FRK LOXL1 EXPH5 SMTN DBNDD1 MAMLD1 ZNF483 FOLH1 MXD1 GAMT CHGB TTR CXCL14 CYBRD1 ZNF100 GAL3ST4 SPARCL1 ZCWPW2 PRRX1 SRPX2 BMP8A AMY2A SERPINE2 FSTL1 ICOS RBM38 NGFR CCL17 ZNF772 FNDC1 KLHL25 ICAM3 CSF3R PLAC9 DDB2 CD302 EDIL3 P3H1 GPALPP1 SCUBE2 CCL3L3 RECK ARPC4 MOCS1 RTP4 PTX3 ITGAM NHSL3 ADGRD1 POPDC2 F2R MLPH GALNT16 FER1L6 GFPT2 ZNF862 HPGD ARHGAP31 SERPING1 BAIAP2L1 SPARC IGF2BP3 SCAMP5 SYNC LILRB5 ADAMTS5 ERRFI1 PARP4 MFRP RIOK3 PDLIM2 TRAM2 UGT1A1 ATP10D DNAJC18 PSIP1 SEMA3C LOC102724428 IL10RB MATN3 ANKRD45 FNDC4 MXRA7 MACIR LMO4 HECW1 SERPINF1 SORCS2 GPX7 CZIB KRTCAP3 DQX1 SPINK5 MS4A4A MYZAP NEGR1 ELL2 NBEAL2 CTLA4 PNMA8A GLRX5 GPX2 EPS8L3 MROH1 TBC1D3H IQCK CTSS SIL1 RGCC WDR41 TBX2 PKIG CACNB2 IGSF21 MXI1 IQANK1 ADIPOR1 IL6ST CD276 CCL2 CCN4 MFAP2 TTC28 EVC HYDIN TMEM119 SAA2-SAA4 SH2D3A SMPD3 SQLE CD164 ATP4B ARHGAP26 TMEM204 FCAR P3H3 FBXO17 OSBPL5 BNIP3L C11orf96 FMOD ITGA9 TNS2 GGT5 HCK FPR1 PLEKHH1 EFEMP2 STMN2 CCR4 H2BC26 WWC1 IGFBP7 SEMA3D EMILIN1 SERPINF2 HEYL SGCE ARMCX1 FUT5 MKRN2OS TWSG1 PIK3C2G FIBIN IL1B SLC12A6 CFH LZTS1 PCDHGC3 AOC3 GAS6 TRO EIF2B3 LYPD6 ANKRD35 RNF150 BHMT2 DKK3 RAB34 SAMD9 ITGA5 PRICKLE2 BMPR1A ENG IRS2 SFTA2 IHH FOXO4 CCL18 INS-IGF2 ASCC2 PPP1R14A CST9 PCDHGA2 CRTAP LSAMP HCAR3 ASB13 SERINC2 NCKAP5L ARSL KCNJ15 DZIP1 TIMP2 CCDC74B COPZ2 PLSCR4 LAMC1 HERPUD1 HAAO C1QTNF7 TM4SF4 SAA2 CXXC4 NFIX HLA-DRA ADGRB2 SLC44A4 LIFR JPH2 RAP1A CHMP4C TFAP2A MTMR9 CD163 TANK ARSK SNCA NPY4R FGF14 SLC37A1 TNXB TUT4 PCOLCE GPR34 RASSF6 TTC22 IL1RN TM4SF20 FGF10 COL8A1 MT1E TNFSF8 GAS2L3 FGF7 SMPD1 PROK2 NPTX1 TMEM41B MSMB CPXM1 ADAMTS3 MYEOV APOD NFATC4 PRELID3A LATS2 CHRD MEIS3 ZSCAN18 CEBPD LRP1 FFAR2 GMPR ISLR XRCC4 TLCD3A TEX2 GPR63 NES NEDD4 ACER2 KLF12 R3HDM4 THBS2 POSTN PFN2 LUM FUT3 FBLN2 SMIM24 RBPMS MAN1C1 BORCS8 TMT1A SERPINA1 NRG4 FECH TSPAN5 CCN2 FGFR1 ADARB1 LAMP5 SULT1C4 OLFML1 LOXL3 MMP12 TMEM150B SLC2A9 ALDH1L2 IYD EVPL MT1M FLNA LDLRAD4 COL9A2 HLA-DQA1 HNRNPLL RGN GSTM2 MAGEH1 GPSM2 EPPK1 SIX2 MYH14 GJB1 PPARG SLIT3 CAMSAP3 SLC19A1 KLHDC1 CBLC CD81 GSTA4 FOLR2 CX3CR1 PHLDB1 ST14 TNC INHBA TP53INP1 APOB ADAMTS7 GALNT7 SDR16C5 FGFBP3 SACK1E IL1R1 SPON1 ACAT1 INMT LAMA4 FOXQ1 R3HCC1 CDHR5 CAVIN1 PDLIM3 LYVE1 GPRASP2 IL6R SLC12A8 NLRP3 C1QTNF3 PPP3R1 GCOM1 SFRP2 N4BP3 PTCH1 TNS1 PDX1 GRP CYP7B1 C1QA CRACR2B ABCA6 CIITA ZHX3 TMEM200C VSIG2 ASTN2 SEMA3A MT2A CHSY3 ELF3 CCDC102B HR NREP SUCNR1 RARRES2 MXRA5 OSBPL6 HYCC1 ITIH5 MCAM VGLL3 CPXM2 A2M PPM1A DKK2 HLX RAPGEFL1 RGS7BP PRKAB2 GDNF RCL1 POF1B ARHGAP24 MT1X INAVA ABI3BP TUBB2B LTBP4 MYO5B HLA-DMB LEF1 CYSTM1 CDH11 POMGNT2 MUC5AC PAPPA ACTN1 LONRF2 MRPL54 LMTK1 GCA ERN2 EPHA1 TSPYL5 HID1 STON1 CACNA1C TPD52 SLC9A2 PDGFRA XK SFRP4 HCFC2 RAB11FIP1 FUT6 FLRT3 ADAM23 SCPEP1 IL21R F13A1 AP1M2 SCN7A PODN ZNF853 OLFML2B HSD11B1 TNFSF12 LIX1L ACKR3 DCN DSE CHRDL1 CERS4 BAIAP2L2 SYNPO2 ZDHHC18 ABCC9 PMP22 CHST2 RMC1 CGREF1 CADM4 DLGAP5 NUAK1 RAB27B CTAGE4 H3-7 DPEP1 CEP128 SPSB1 LYPD6B OGN HSD17B14 GPA33 SULF1 TENM4 SRSF10 CDKN2D POC1B-GALNT4 DIP2C PLEKHA6 CNN3 ITPR1 ARL14 SLC9A9 PPBP PXDN STRADB EFHD2 RORA PARVA SYNM ECH1 PIK3CD PPP1R16A SERPINH1 CLIC4 VENTX SSTR1 C11orf21 PLXDC2 SULT1B1 DUSP5 B3GNT3 ANXA13 SMIM3 DMTN AP1G2 SAA1 CTAGE6 TCEAL4 RIPOR2 TGFB3 VIM LDLR PRKCD STARD3 KLF15 TRIM7 ONECUT2 CFHR2 DAPP1 SSC5D NFKBIA NLGN2 GALNT12 H6PD PRLHR PALMD ELOVL7 TCF21 CILP2 CSF1R MFAP4 LDOC1 CDH13 CIP2A GALNT1 FKBP10 TENT5C TBC1D3B LST1 LGALS1 NFIC PRMT2IP IGF2BP2 COL24A1 HIP1 TRIM22 DSC2 COL11A1 SOBP EGR2 PALD1 PRTG CD209 ADAMTSL1 CREM TADA3 COL5A1 SVEP1 RGS16 PTK7 CYP4F12 PPM1K SEPTIN11 DCAF12 LLGL2 ESRP1 CAPN5 MGP EVL FBXO32 LOC102723407 COL3A1 MEIS2 SDC2 PKD2 HYAL3 TUB JAM3 RUNX2 HSPB7 C1orf116 REM2 IGSF6 GPC6 FKBP11 AZIN2 CLDN18 FERMT2 SAMD4A DNAJB5 THY1 ITGA2B RTL8C DNAJA4 EPM2A PCSK5 SMAD7 MME MSI1 GCNT4 FRAT2 HIC1 HLF TRIM10 ELN ABO PCDHGA3 TNFRSF10C LARP6 CCR1 FOXA3 GALNT4 MYO1A CDX2 UAP1L1 POLR2F GATA1 PPP3CC NEFH COL14A1 RUNX1T1 CA4 PPFIA2 SLC45A4 BDNF SPIRE2 VSIG1 TOX3 GALNT15 MYH10 TBX5 STARD5 PTN CPA1 ZNF552 RGS14 LAYN TMEM54 LONRF1 PHLDB2 ABCC3 LAMB1 MGAM SGPP2 THBS1 FSTL3 BAG2 AOX1 LAMA2 FJX1 ZCCHC24 CAPN8 PHLDA1 KIAA1217 HBG1 VEGFB CAP2 ERG CD2AP FBLN1 SPATA18 ZNF135 CASR ERO1A KCNT2 AKR1C3 FAM216A GRM3 MCEMP1 ZNF358 PCDHGA4 OLFML3 HKDC1 TDO2 HAUS7 LDB2 RCAN1 RAB3IL1 HIKESHI PLS1 ADTRP MMP2 RILPL1 DAAM2 RNF180 NLRP6 MYRF MEDAG CDIP1 TTC7B FAM180A COL18A1 FNTB
Column: Table2.xlsx-Sheet1-Differential_expression_of_GSE179351_gene_before_and_after_radiotherapy

Paper: PMC11914796
